Gene lists read by software from the paper's tables and supplementary files (Rummagene). Names were converted to human gene symbols, whatever the organism studied; row order is not kept.

Genes (13): KNG1, CPN1, RBP4, IGFALS, C4BPB, APOF, SERPINA6, APOH, ACTA1, CFD, C4A, PPBP, FN1
Column: ijms-26-07413.nxml-Table_2-Gene

Genes (25): ITIH4, LOC102723407, C1R, GC, HBB, KLKB1, C6, FCN2, SERPINF2, FGA, CP, C4BPA, FBLN1, CFI, CLU, ITIH1, C1S, C8B, APOA2, ITIH3, PGLYRP2, C8G, C1QA, CFH, SERPING1
Column: ijms-26-07413.nxml-Table_3-Gene

Genes (43): C8G, THBS1, F12, C5, A2M, C1R, C2, C4B, VTN, C8B, GSN, APOL1, PGLYRP2, CD14, C4A, C6, C3, C9, C4BPB, CLU, FGA, HRG, C1QA, PIGR, KRT1, JCHAIN, KNG1, F2, C1S, FCN3, C8A, CFHR1, LOC102723407, CFI, C4BPA, C7, FCN2, CFH, CFD, C1RL, PPBP, SERPING1, C1QC
Column: ijms-26-07413.nxml-Table_5-Unnamed_1

Paper: PMC12347783
